Gene lists read by software from the paper's tables and supplementary files (Rummagene). Names were converted to human gene symbols, whatever the organism studied; row order is not kept.

Genes (6): TENM4 HELZ2 COL12A1 NHS EGR1 TEAD1
Column: 10930_2022_Article_10079.nxml--GeneID
Caption: KEGG analysis of the 5**1**  The miRNAs-mRNAs interaction identified by bioinformatics analysisEGRITENM4COL12A1NHSCRYBG3HELZ2TEAD1

Genes (6): HELZ2 TENM4 CRYBG3 TEAD1 NHS COL12A1
Column: 10930_2022_Article_10079.nxml--Gene
Caption: KEGG analysis of the 5**1**  The miRNAs-mRNAs interaction identified by bioinformatics analysisEGRITENM4COL12A1NHSCRYBG3HELZ2TEAD1

Paper: PMC9668960
